Paper: PMC8728119
Gene lists read by software from the paper's tables and supplementary files (Rummagene). Names were converted to human gene symbols, whatever the organism studied; row order is not kept.

Column: gkab1136.nxml--Locus
Caption: As of September **2**  54 fully annotated IG and TR loci are available in IMGT databases and tools, among these 54 loci, 50 have an IMGT locus accession number and 4 (with * in this table) have accession numbers from ENA, NCBI and Ensembl contigs built before the creation of IMGT Locus accession numbers. Note that the IMGT® biocuration of the first two fully annotated species, human (Homo sapiens) and mouse (Mus musculus) are not shown in this table. More information is available in http://www.imgt.org/IMGTrepertoire/LocusGenes/IGKIGLTRATRDIGHTRGTRB
Genes (7): IGH, IGK, IGL, TRA, TRB, TRD, TRG
